Paper: PMC7744470
Source: Rummagene, which extracts columns of genes from supplementary tables. Genes are given as human symbols even where the study used another organism, and not in the table's order.

Column: Table_2.XLSX-Differential_ADMA_sites-Unnamed_2
Caption: and PANC-1 cells, were differentially dimethylated between these two cell lines (Figure 2A and **Supplementary Table 2**)  A list of ADMA-containing peptides showing differential dimethylation between HPDE6c7 and PANC-1 cells. Information of ADMA-containing peptides with significantly differential dimethylation between HPDE6c7 and PANC-1 cells were analyzed by the Perseus software and listed in this table, including protein accessions, names, sequence windows, logarithm-transformed intensities and P-values from the Student T-tests  Click here for additional data file
Genes (81): AUTS2, BCL9L, C6orf132, CDK5RAP2, CHD7, CHTF8, EGFLAM, EIF4G1, EPOP, ERRFI1, EWSR1, FBRS, FKBP15, GATA2, GPS2, HNRNPDL, HROB, HTRA2, ILF3, INPP5J, IRS2, KAT6B, KHDRBS1, KIAA0753, KIF1C, KIF5A, KIRREL2, KMT2C, LARP1, MAML3, MED12, MEF2B, MIA3, MISP, NCOA2, NCOA6, NR6A1, NUP205, PABPC4, PCF11, PDLIM7, POM121, POP1, PPP1R13L, PPP1R14A, PRMT2, PRRC2A, PSPC1, RBM27, RBM3, RBM33, RBM42, RBM7, RCOR3, RERE, RPRD2, RRN3, RUNX1, RUNX2, SAMD4B, SIK3, SLAIN1, SLAIN2, SNRPB, SRXN1, STAU2, TCF7L2, THRAP3, TLE3, TOX4, TULP4, USP7, WDR33, WDR36, YLPM1, ZC3H14, ZFR2, ZMIZ2, ZNF326, ZNF598, ZNF703

Column: Table_1.XLSX-ADMA_sites-Unnamed_1
Caption: sites, which were identified in the HPDE6c7 and PANC-1 cells, respectively (Figures 1B,C and **Supplementary Table 1**)  A list of total ADMA-containing peptides identified in HPDE6c7 and PANC-1 cells. The protein accessions, names, methylation sites, Andromeda scores, peptide intensities and previous reports of ADMA-containing peptides identified in HPDE6c7 and PANC-1 cells were listed in this table  Click here for additional data file
Genes (187): ACIN1, ADAR, AKNA, ALPK3, ARGLU1, ARHGAP32, ARID1B, ATP6V1E2, AUTS2, BCL11B, BCL9L, BCORL1, C6orf132, CACUL1, CAPRIN1, CBLL1, CCSER2, CDK5RAP2, CEP97, CHD7, CHTF8, CHTOP, COL5A3, CPT2, CSTF2, CTBP2, DHX9, DIAPH3, DLGAP1, DROSHA, DTX2, DVL2, EEF1A2, EGFLAM, EIF4E2, EIF4G1, EPOP, ERRFI1, EWSR1, FBF1, FBRS, FKBP15, FOXRED1, G3BP1, GATA2, GATA3, GIPC1, GLI2, GPS2, GRAP2, GRIN3A, H2AC21, H4C1, HIVEP3, HLTF, HNRNPA0, HNRNPA1, HNRNPA2B1, HNRNPAB, HNRNPD, HNRNPDL, HNRNPU, HNRNPUL2, HROB, HTRA2, ILF3, INPP5J, IPO4, IRF2BP2, IRS2, KAT6B, KCNAB2, KHDRBS1, KIAA0753, KIAA1549, KIF1C, KIF5A, KIRREL2, KLHL36, KMT2C, KMT2D, LARP1, LRFN4, LSG1, MAML3, MAP3K10, MAP3K20, MCRIP2, MED12, MEF2B, MIA3, MISP, MRPL1, NCOA1, NCOA2, NCOA3, NCOA6, NDUFS2, NFIA, NKAPD1, NR6A1, NUP205, OBSCN, PABPC1, PABPC4, PATL1, PCDHB2, PCF11, PDLIM2, PDLIM7, PHF3, PML, POM121, POP1, PPP1R10, PPP1R13L, PPP1R14A, PRMT2, PRRC2A, PRRC2C, PSPC1, R3HDM1, RBM27, RBM3, RBM33, RBM42, RBM7, RCOR3, RERE, RPP38, RPRD2, RRN3, RUNX1, RUNX2, SAFB2, SAMD4B, SF3B2, SFPQ, SHANK3, SIK3, SIPA1, SLAIN1, SLAIN2, SLC30A6, SMC4, SNRPB, SNRPN, SOS2, SPATA7, SRRM2, SRSF5, SRXN1, STAU1, STAU2, SUGP1, TAF15, TAF4, TAF6L, TCF7L2, TET2, TFG, THRAP3, TLE3, TNS3, TOPBP1, TOX4, TPR, TRA2B, TRIM33, TULP4, U2SURP, USP7, WDR33, WDR36, WDR70, WIPF2, WIPF3, XRN2, YBX3, YLPM1, ZC3H14, ZFC3H1, ZFR2, ZMIZ2, ZNF326, ZNF598, ZNF703
